Gene lists read by software from the paper's tables and supplementary files (Rummagene). Names were converted to human gene symbols, whatever the organism studied; row order is not kept.

Genes (20): AKT3 CCND2 CDKN1A COL1A1 CSF1 EFNA3 FRMD6 GDF6 ITGA5 ITGB8 JAK1 KITLG MAPK9 PPP1CB PPP1CC RBL2 TGFBR1 TGFBR2 VCL YWHAG
Column: main.nxml--PI3K-Akt_signaling_pathway
Caption: resistance [22], [23], i.e., PI3K/Akt signaling, hippo signaling and focal adhesion pathways (Fig. 3, **Table 3**)  Gene targets of candidate microRNAs from PI3K/Akt signaling, hippo signaling and focal adhesion pathways (enriched P < 0.001, extracted from starBase: http://starbase.sysu.edu.cn)Gene targetsCOL1A1ITGB8RBL2CCND2CDKN1AJAK1EFNA3YWHAGITGA5CSF1KITLGAKT3Hippo signaling pathwayGDF6TGFBR1FRMD6TGFBR2PPP1CBPPP1CCFocal adhesionMAPK9VCL

Paper: PMC4925891
